Paper: PMC5923543
Source: Rummagene, which extracts columns of genes from supplementary tables. Genes are given as human symbols even where the study used another organism, and not in the table's order.

Column: nanomaterials-08-00213.nxml--Protein
Caption: well as the inflammation-related cytokines such as IL-5, IL-13, IL-6, IL-1β, KC, and Mcp-1 (**Table 2**)  Cytokine and chemokine levels in the bronchoalveolar lavage (BAL) fluidMcp-1KCIL-1βIL-6IL-4IL-5IL-13IL-17A
Genes (6): IL13, IL4, IL17A, CALCA, IL5, IL6
